Paper: PMC9105145
Gene lists read by software from the paper's tables and supplementary files (Rummagene). Names were converted to human gene symbols, whatever the organism studied; row order is not kept.

Column: sensors-22-03383.nxml--F
Caption: (std), Wilcoxon signed-rank test results (W), and average value ranking (R) are presented in **Table 6**  Results of unimodal and multimodal benchmark functionsF1F2F3F4F5F6F7F8F9F10F11F12F13+/≈/−
Genes (5): F12 F10 F8 F9 F11

Column: sensors-22-03383.nxml--Function
Caption: (std), Wilcoxon signed-rank test results (W), and average value ranking (R) are presented in **Table 6**  Results of unimodal and multimodal benchmark functionsF1F2F3F4F5F6F7F8F9F10F11F12F13+/≈/−
Genes (10): F3 F12 F5 F11 F9 F8 F2 F7 ATP5PF F10
